Paper: PMC9085578
Gene lists read by software from the paper's tables and supplementary files (Rummagene). Names were converted to human gene symbols, whatever the organism studied; row order is not kept.

Column: Table_4.xlsx-Episodic_memory_ranger-ensembl_gene_id; Table_4.xlsx-Episodic_memory_ranger-hgnc_symbol
Caption: used as the input for the analysis (Variable descriptions and missing data summarized in **Supplementary Table 4**)  Top 50 genes from the algorithms used to confirm the results of the Boruta classification analyses  Click here for additional data file
Genes (37): CEP83 AHRR MXI1 PRELP YJEFN3 PPP4R1 SLC4A11 PTRHD1 SMTN TFDP2 APBB3 ARHGAP21 ADAMTS2 CCN4 FHIP1B LEPR HSPB2 CCDC69 ADGRB1 GBP2 ZNF385C ZNF334 STARD13 PPM1D TBC1D8B CCP110 DGKG SLC6A9 DIO3 KIF1A PEPD QDPR TRIM13 PRTN3 TFAP2A MATCAP1 ZFAT

Column: Table_4.xlsx-Episodic_memory_xgbtree-ensembl_gene_id; Table_4.xlsx-Episodic_memory_xgbtree-hgnc_symbol
Genes (32): ADISSP PRKG1 SNPH PPM1D NRAP PRTN3 LRRC40 CAMK1G KCNE1 KCNIP2 ZCCHC10 TSLIG1 GBP2 NKAIN4 EEF2 LPAR6 KIF1A RLF SFXN2 FOXM1 DVL1 ALOX15B EEF2K AHRR TRABD2B PRKCQ RAD54L ADAMTS2 CCN4 SPRED3 QRSL1 MKRN2OS

Column: Table_4.xlsx-Episodic_memory_glmnet-ensembl_gene_id; Table_4.xlsx-Episodic_memory_glmnet-hgnc_symbol
Genes (42): PTPRE DGKG POLA2 ZNF84 POMT1 PIAS2 THAP11 AHRR C1QTNF3 ZFAT ZSCAN26 ZCCHC10 MCPH1 GLE1 TIGD7 U2AF1 GPHRA PITRM1 ZNF669 LIMCH1 NIT1 NDUFAF7 ADAM20 EIF3F IMMP2L KIF1A UBAP2 ATPAF1 TBC1D1 TMCO6 POLL CYP2S1 ZNF343 BLMH DDX20 DUSP28 PCIF1 TYSND1 SIGMAR1 UTP25 FRA10AC1 RTL8A

Column: Table_4.xlsx-Global_cognition_ranger-ensembl_gene_id
Genes (39): HMGN2 TAF1D HDAC9 NIT1 PPP4R1 FKBP5 NDE1 SNED1 IL15 DGKG AGBL1 MEIS3 PPM1D CCN4 ERFE CCL3L3 MYL7 TRIP10 SLC45A2 SLC6A9 BCL2L1 NUDT2 TNFRSF18 CAB39L TG NFKBIA KIF1A CIC ADAMTS2 SLC4A11 IQGAP3 CCNI2 PRTN3 NRIP2 IMMP2L HSPA2 TFCP2 GHR AHRR

Column: Table_4.xlsx-Global_cognition_ranger-hgnc_symbol
Genes (39): MEIS3 NIT1 KIF1A IL15 AHRR SLC6A9 CCN4 TFCP2 ERFE CAB39L TRIP10 AGBL1 TNFRSF18 DGKG NFKBIA CCNI2 TG MYL7 CIC CCL3L1 NUDT2 IMMP2L NDE1 ADAMTS2 SLC45A2 PPM1D HMGN2 GHR SLC4A11 IQGAP3 BCL2L1 PPP4R1 TAF1D FKBP5 HSPA2 PRTN3 HDAC9 SNED1 NRIP2

Column: Table_4.xlsx-Global_cognition_xgbtree-ensembl_gene_id; Table_4.xlsx-Global_cognition_xgbtree-hgnc_symbol
Genes (38): MRO BEX5 ARHGAP9 PRTN3 PCIF1 AHRR AKAP8 PPM1D TNNT3 OCEL1 INF2 CIC CDH24 ZNF503 IRAK1BP1 YJEFN3 IL15 PIRT ADORA1 PRKCQ SOX7 KRTAP5-8 EML2 NLRC3 TFCP2 NUDT2 ISG20L2 TAF1D ADAMTS2 GALT NAT16 NFKBIA POLA2 DGKG CPED1 BUD13 GBP2 SLC45A2

Column: Table_4.xlsx-Global_cognition_glmnet-ensembl_gene_id; Table_4.xlsx-Global_cognition_glmnet-hgnc_symbol
Genes (32): AMZ2 SNAI2 METTL21A KIF1A TRIM26 TBC1D1 ADAT1 PPP3CC DGKG GLE1 ALAD C2orf92 CLP1 NDUFAF7 IRAK1BP1 CNNM4 UBOX5 IL15 MEIS3 AHRR PLA2G12A ZNF630 DDX20 DMAC2 TIGD7 TG ZNF589 TIGD6 TNFRSF18 NPNT ARRDC4 SRP9

Column: Table_4.xlsx-Dementia_vs_NCI_ranger-ensembl_gene_id; Table_4.xlsx-Dementia_vs_NCI_ranger-hgnc_symbol
Genes (39): PRTN3 PDYN CHID1 SLC1A7 CYB561A3 CRTAP KLRC2 RPL29 FHIP1B RABGGTA AGPAT1 STX2 PPDPF NRIP2 TCP10L PRICKLE4 RHCE PDE4C CHRNA6 NUMBL MPV17L2 ZBTB14 SLC4A11 CCN4 FREM3 AQP6 KIF5A MS4A8 SMTN DSG2 SLC6A9 ATF7IP2 VMO1 NFKBIA KIF1A NEFH CARHSP1 MEIS3 IL15

Column: Table_4.xlsx-Dementia_vs_NCI_xgbtree-ensembl_gene_id; Table_4.xlsx-Dementia_vs_NCI_xgbtree-hgnc_symbol
Genes (40): IRAK1BP1 VWDE PTPRF KIF1A PRTN3 CYP24A1 MRPL30 PDYN AHRR TCP10L MAPKBP1 SLC4A11 FFAR1 PTPRE FEM1C PPDPF MEX3B IL15 CHRNA6 THEMIS2 ZBTB14 TAFA3 CLN6 VENTX NFS1 RHCE MEIS3 FHIP1B INSM1 POMT1 LEMD3 SEC63 MTFP1 AGPAT1 MTFR2 H2AC8 KLRC2 PANX2 HCN2 POGLUT3

Column: Table_4.xlsx-Dementia_vs_NCI_glmnet-ensembl_gene_id; Table_4.xlsx-Dementia_vs_NCI_glmnet-hgnc_symbol
Genes (40): KIF1A IL15 TCP10L PTPRF SLC4A11 TYW5 NPPA XRCC2 MEIS3 TMCC2 LEPR PPP2R3C PPDPF ADAMTS2 ALDH1A1 MFGE8 ZBTB14 TET1 AGPAT1 NPNT DVL3 FFAR1 HMGN2 LMO1 SEC14L6 TAC3 PRTN3 ZNF641 KIF5A SCG3 CDK1 SYTL1 CHRNA2 CYP24A1 ZNF343 ATF7IP2 TNFRSF18 MPV17L2 POMT1 BICC1

Column: Table_3.XLSX-PRTN3-ensembl_gene_id
Caption: There were 205 genes predictive of ADAMTS2 and 98 genes predictive of PRTN3 levels (**Supplementary Table 3**)  Complete gene lists from the Boruta gene association analyses of ADAMTS2 and PRTN3  Click here for additional data file
Genes (91): CPPED1 CAMK2A TGFBR3L PLXNA1 EPOP C2CD4C TMEM240 CELF3 ANKRD24 LZTS1 MGAT5B BAIAP2L2 NAA16 DST ERFE FFAR4 PLCH2 RBP4 KREMEN2 ASB2 WNT10B GLCCI1 PNCK SSBP4 NEURL1 ELANE CRIP2 REEP3 SEPTIN5 CAPN7 YJEFN3 CNGB1 CRTC1 TMEM271 MEIS3 KCNH3 PSD CYP46A1 SYT5 CUX2 CNKSR3 MTFR1 RAPGEFL1 DLGAP3 PRR36 HPCA SYNPO MAN2A1 PDZD4 CDH22 BEGAIN TP53I11 RAB40C RTN4R C1orf115 DDN PLPPR3 KIAA1958 KCNK3 ZMIZ2 EGR4 SHB FAM163A CTXN1 RUNDC3A LINGO3 SPRN CACNB3 LAMP2 NECAB2 FBXL16 CHRM1 OLFM1 COL26A1 ITPKA PRKCD TMEM132E TNFRSF18 HPCAL1 CAMKK2 DLK2 NPTXR PRXL2B DIP2B PKIG CARTPT LRATD2 PDE4C NRXN2 SPON2 YBX2

Column: Table_3.XLSX-PRTN3-hgnc_symbol
Genes (92): SPRN WNT10B FBXL16 KCNH3 NPTXR PNCK SEPTIN5 MAN2A1 CPPED1 CAMKK2 RTN4R PRR36 TMEM271 DIP2B CACNB3 CYP46A1 DST TMEM132E RUNDC3A PLXNA1 PDZD4 PSD MTFR1 BEGAIN NECAB2 SYNPO LZTS1 HPCA COL26A1 TNFRSF18 TP53I11 EPOP CAPN7 CDH22 CTXN1 PDE4C BAIAP2L2 CAMK2A CARTPT PAK6 TMEM240 DLK2 YBX2 CNGB1 CRIP2 ZMIZ2 SPON2 CELF3 RAB40C SSBP4 DDN MGAT5B TGFBR3L PLPPR3 CNKSR3 C1orf115 LRATD2 ITPKA SHB PLCH2 GLCCI1 CHRM1 KCNK3 KIAA1958 ANKRD24 RAPGEFL1 PRXL2B CUX2 NRXN2 C2CD4C OLFM1 DLGAP3 FAM163A FFAR4 PRKCD HPCAL1 LINGO3 ERFE NEURL1 NAA16 LAMP2 RBP4 YJEFN3 ASB2 REEP3 CRTC1 SYT5 PKIG ELANE MEIS3 EGR4 KREMEN2

Column: Table_3.XLSX-ADAMTS2-ensembl_gene_id
Genes (181): ADCY9 PALM3 GRB14 SORT1 HSD17B12 LRP2BP IFT140 HMGB3 FANCC PIK3R2 GLRA1 LRRC10B DUSP6 ORAI2 CCDC69 SPCS1 PRKAG1 EPHA7 KHDRBS1 WIPF3 SPR NRIP2 MAPK1IP1L GNPNAT1 MC4R DNAJC5G KCTD2 ZMYM3 TOP3B C6orf62 CES2 MTUS2 LUC7L2 MED25 HR ZNF30 C15orf62 ZNF843 ARSK ZNF334 KCNK12 PRELP PPP1R16B PPEF1 OPRK1 EPN3 TAF1D ZNF213 MACROD1 GALNT16 HMGN1 ZMYND8 S100A14 STK35 PLCXD2 CHST1 C18orf32 STK11IP PPP6R1 IMPDH1 IP6K2 GFOD1 CNST PAAF1 SMPD4 LRRC4B KDF1 SYTL1 ABCA7 ISLR2 PIP5K1C IRS1 NF2 DNAJB5 SNPH MTR RSPO3 H3-3B DYNC2LI1 MYH7 LRRC37B ADCY5 HMGN2 JADE2 FBXO31 VEZT RTN2 RBBP8NL PAFAH1B3 DOK3 SMAD4 RASL10B FRAT2 ANP32E STK36 FOXD4L1 POLD1 NPY1R MAPKBP1 RNF130 ESYT3 PHLDB2 ELK1 KCNN1 TADA2B MAST1 TFDP2 NHEJ1 TAFA3 KLHL17 FAM13B GNG4 GPCPD1 CIC FLRT1 PTP4A1 BRD9 UNC5A CLIP2 PTPRU ARHGEF25 FURIN INF2 SIPA1L3 HTR1E CEP83 PRDM8 DBN1 KCND3 INKA2 PNPLA6 SYT12 CCDC74A AMPD2 VGF HSD11B2 TRAPPC2 SETD1A RERE SLC47A1 FLCN HDAC4 TFCP2 TMCC2 HRH3 HSPB3 SESN1 NHSL3 SLC5A3 KSR2 SPAG5 FRAT1 SSH1 USP4 SCG3 UNC119 HEXIM1 ENTREP3 EEF1B2 DAB2IP UPF1 TUBA3D ODC1 ULK1 FHIP1B TRIM54 ZNF592 FAM117B MLLT3 KRABD4 HNRNPA1 CREB3L1 PDYN SPRED3 TMEM245 KCNC1 TEF IRS2 ST6GAL2 ALDH1A1 RPS6KA5

Column: Table_3.XLSX-ADAMTS2-hgnc_symbol
Genes (180): PAAF1 HMGN2 GALNT16 UNC119 ANP32E ADCY5 GRB14 FOXD4L1 HSPB3 PIP5K1C SESN1 NRIP2 DUSP6 HRH3 RNF130 SPAG5 WIPF3 FURIN KCNN1 CCDC69 ESYT3 CHST1 CIC EPHA7 RASL10B IP6K2 DOK3 NHEJ1 ULK1 STK11IP ARHGEF25 LRRC10B SPR S100A14 ORAI2 ABCA7 ZNF843 UPF1 USP4 KCND3 PTPRU FANCC GPCPD1 GLRA1 SORT1 C15orf62 MC4R STK35 C6orf62 PAFAH1B3 TAF1D SMAD4 MAPK1IP1L FHIP1B HEXIM1 DNAJB5 SMPD4 INKA2 IFT140 SETD1A CREB3L1 GNPNAT1 ARSK ZNF213 ZMYM3 DAB2IP HMGN1 IRS2 TRAPPC2 KCNC1 CES2 KRABD4 IRS1 CLIP2 NHSL3 DYNC2LI1 PHLDB2 PPP6R1 KLHL17 SYTL1 BRD9 TFDP2 PDYN FAM117B NPY1R SLC5A3 SLC47A1 IMPDH1 PTP4A1 MED25 FLCN PNPLA6 PIK3R2 LRRC37B TUBA3D SPCS1 LRRC4B MYH7 RPS6KA5 HDAC4 VGF ALDH1A1 TAFA3 KSR2 TFCP2 FRAT1 ISLR2 EPN3 OPRK1 SNPH TADA2B HMGB3 CNST TMEM245 EEF1B2 MAPKBP1 AMPD2 ST6GAL2 HSD11B2 ZMYND8 SPRED3 KCTD2 ZNF334 PRDM8 TMCC2 KHDRBS1 TOP3B JADE2 INF2 PLCXD2 ELK1 SCG3 POLD1 RSPO3 HSD17B12 ZNF30 RBBP8NL MLLT3 ENTREP3 ZNF592 ADCY9 STK36 RERE NF2 PALM3 DNAJC5G FBXO31 MTR SIPA1L3 MTUS2 FRAT2 DBN1 RTN2 UNC5A MACROD1 KDF1 HNRNPA1 ODC1 PRKAG1 PPEF1 LUC7L2 LRP2BP VEZT C18orf32 KCNK12 TRIM54 SSH1 GFOD1 CCDC74A PRELP H3-3B CEP83 TEF MAST1 HR GNG4 HTR1E FAM13B SYT12 PPP1R16B

Column: fnagi-14-831967.nxml--Dementia_vs_no
Caption: between these two groups with PRTN3, ADAMTS2, and PPM1D ranked highest (Top ten in **Table 2**)  Top 10 genes for classifying the subjects into fast episodic memory decline and slow episodic memory decline and top 10 genes predictive of episodic memory in the full cohortPRTN3ADAMTS2ZCCHC10TAF1DCCN4ZNF334HMGN2PPP4R1SLC4A11ANKRD19P
Genes (8): AGPAT1 PRTN3 SLC4A11 NUMBL MEIS3 PPDPF IL15 TCP10L

Column: fnagi-14-831967.nxml--Unnamed_3
Genes (8): TACR2 BRD1 PRPF4 NPPA KIF5A ADAMTS2 PRTN3 ANKRD30B

Column: fnagi-14-831967.nxml--Gene_symbol
Genes (7): ZNF334 QDPR PPM1D ADAMTS2 PPP4R1 PRTN3 SLC6A9

Column: fnagi-14-831967.nxml--Gene_symbol_1
Genes (9): TAF1D ZCCHC10 HMGN2 ADAMTS2 PPP4R1 CCN4 SLC4A11 ZNF334 PRTN3

Column: Table_1.XLSX-Dementia_vs_NCI-ensembl_gene_id; Table_1.XLSX-Dementia_vs_NCI-hgnc_symbol
Caption: 22 for dementia vs. MCI, and six for MCI vs. NCI (complete lists in **Supplementary Table 1**)  Complete Boruta results from the RNA sequencing analyses  Click here for additional data file
Genes (34): VAV3 FBXO2 SLC4A11 HMGN2 FFAR4 AGPAT1 ARRDC2 HOMER3 PRTN3 NUDT2 MPV17L2 ZBTB14 PDE4C HOPX IL15 CYP24A1 CCDC69 SLC6A12 APLN GPCPD1 CDK1 MEIS3 HPX RABGGTA PPDPF TCP10L FANCC NRIP2 SLC6A9 SYTL1 NUMBL AQP6 SMTN FHIP1B

Column: Table_1.XLSX-Dementia_vs_MCI-ensembl_gene_id; Table_1.XLSX-Dementia_vs_MCI-hgnc_symbol
Caption: 22 for dementia vs. MCI, and six for MCI vs. NCI (complete lists in **Supplementary Table 1**)  Complete Boruta results from the RNA sequencing analyses  Click here for additional data file
Genes (15): YBX2 NDUFA7 PPDPF ANKRD30B BRD1 KIF1A PRTN3 TACR2 NPPA BRWD3 PRPF4 PPIH KIF5A ZNF592 ADAMTS2

Column: Table_1.XLSX-Episodic_memory_fast_vs_slow-ensembl_gene_id
Caption: 22 for dementia vs. MCI, and six for MCI vs. NCI (complete lists in **Supplementary Table 1**)  Complete Boruta results from the RNA sequencing analyses  Click here for additional data file
Genes (49): EIF3F SNPH APBA3 MARCHF3 MXI1 PRKD2 TRIM13 TBC1D8B ADAMTS2 PPM1D KIF5B DEK ZCCHC10 FHIP1B TAF1D SH2D1B SLC6A12 NFKBIA ZNF385C CEP83 PRELP IMMP2L TMEM107 CSAD MYOT SLC4A11 ZNF334 SAP30 ATP8B1 NAT16 PRTN3 QDPR BCL2L1 HINT3 MANBAL TFDP2 MPV17L2 CCN4 ARRDC2 AQP6 SLC6A9 KIF1A STARD13 TNFRSF18 ZNF592 PPP4R1 CELF6 CPM ANLN

Column: Table_1.XLSX-Episodic_memory_fast_vs_slow-hgnc_symbol
Caption: 22 for dementia vs. MCI, and six for MCI vs. NCI (complete lists in **Supplementary Table 1**)  Complete Boruta results from the RNA sequencing analyses  Click here for additional data file
Genes (50): FHIP1B TNFRSF18 AQP6 NFKBIA ZCCHC10 CELF6 IMMP2L CEP83 HINT3 CSAD TAF1D TMEM107 QDPR MPV17L2 MXI1 TRIM13 CPM SLC4A11 ZNF334 SLC6A9 SNPH ARRDC2 ATP8B1 PRTN3 SH2D1B PPP4R1 ZNF592 NAT16 DEK KIF5B SLC6A12 EIF3F ANLN PRKD2 ADAMTS2 TFDP2 SAP30 CCN4 KIF1A STARD13 TBC1D8B ZNF385C PPM1D BCL2L1 APBA3 PRELP MYOT MANBAL MARCHF3 CHN2

Column: Table_1.XLSX-Global_cognition_fast_vs_slow-ensembl_gene_id; Table_1.XLSX-Global_cognition_fast_vs_slow-hgnc_symbol
Caption: 22 for dementia vs. MCI, and six for MCI vs. NCI (complete lists in **Supplementary Table 1**)  Complete Boruta results from the RNA sequencing analyses  Click here for additional data file
Genes (37): QDPR ZNF334 IMMP2L PPP1R1A KIF1A ERFE FHIP1B FURIN NIT1 ADAMTS2 NPW PRTN3 SLC4A11 ITGA8 TNFRSF18 SETD1A SLC45A2 FOXM1 TAF1D FFAR4 NRIP2 MYL7 SLC6A9 CIC AQP6 SPON2 HMGN2 NFKBIA IL15 PPM1D ZNF592 MEIS3 DGKG ZNF385C NUDT2 CCN4 HDAC9

Column: Table_1.XLSX-Episodic_memory_all-ensembl_gene_id; Table_1.XLSX-Episodic_memory_all-hgnc_symbol
Caption: 22 for dementia vs. MCI, and six for MCI vs. NCI (complete lists in **Supplementary Table 1**)  Complete Boruta results from the RNA sequencing analyses  Click here for additional data file
Genes (32): ZNF385C SLC4A11 QDPR SPECC1L NRIP2 PPM1D FHIP1B CCDC69 THOC1 HMGN2 NUDT2 CSAD TAF1D GPCPD1 ZCCHC10 NFKBIA MRPS6 PPP4R1 LMO3 AQP6 PRELP ADAMTS2 ZBBX SLC38A2 PRTN3 FANCC ZNF334 ZNF592 CCN4 SLC6A9 OVOL2 ISYNA1

Column: Table_1.XLSX-Global_cognition_all-ensembl_gene_id; Table_1.XLSX-Global_cognition_all-hgnc_symbol
Caption: 22 for dementia vs. MCI, and six for MCI vs. NCI (complete lists in **Supplementary Table 1**)  Complete Boruta results from the RNA sequencing analyses  Click here for additional data file
Genes (29): PRTN3 SLC6A12 TAF1D CCN4 RIPOR3 CDCA8 NRIP2 NFKBIA PNPLA6 MEIS3 HDAC9 ZNF334 HES4 AGFG2 ADAMTS2 SETD1A FURIN CLIP2 HMGN2 CIC GCHFR TG TNFRSF4 DRD1 TNFRSF18 ZNF592 SLC4A11 FHIP1B PPP4R1
